Paper: PMC11387198
Gene lists read by software from the paper's tables and supplementary files (Rummagene). Names were converted to human gene symbols, whatever the organism studied; row order is not kept.

Column: 41588_2024_1874_MOESM3_ESM.xlsx-Table_S1_EpiDrug_sgRNA_Annotati-Gene
Genes (1046): ABAT, ABCA1, ABCC1, ABCC2, ABCC8, ABL1, ACAA1, ACE, ACE2, ACHE, ACTL6A, ADA, ADAR, ADH1A, ADH1B, ADH1C, ADK, ADORA1, ADORA2A, ADORA2B, ADORA3, ADRA1A, ADRA1B, ADRA1D, ADRA2A, ADRA2B, ADRA2C, ADRB1, ADRB2, ADRB3, AGTR1, AKR1C2, AKR1D1, ALAD, ALDH2, ALK, ALKBH1, ALKBH3, ALKBH4, ALKBH5, ALKBH6, ALKBH7, ALKBH8, ALOX5, ALPG, AMY2A, ANO1, ANXA1, AOC3, APBB1, APEX1, AR, ARID4A, ARID4B, ARRB1, ASH1L, ASH2L, ASIC1, ASXL1, ATF2, ATIC, ATM, ATP1A1, ATP2C1, ATP4A, ATP6V1B2, ATXN3L, ATXN7, ATXN7L3, AURKA, AURKB, AURKC, AVPR1A, AVPR1B, AVPR2, BAP1, BAZ1A, BAZ1B, BAZ2A, BCHE, BCL2, BCOR, BCR, BDKRB2, BEND3, BGLAP, BIRC5, BLVRB, BRAF, BRCA2, BRCC3, BRD1, BRD4, BRD7, BRD8, BRMS1, BRMS1L, BRPF1, BRPF3, BTK, BUD23, C3, C4A, C4B, C5, CA1, CA14, CA2, CA3, CA4, CA7, CACNA1A, CACNA1B, CACNA1C, CACNA1D, CACNA1F, CACNA1G, CACNA1H, CACNA1I, CACNA1S, CACNA2D1, CACNA2D2, CACNB1, CACNB2, CACNB3, CACNB4, CACNG1, CALCR, CALY, CAMLG, CARM1, CARTPT, CASR, CAT, CBX8, CCKAR, CCKBR, CCL2, CCNB1, CCND1, CCR5, CD19, CD2, CD247, CD274, CD276, CD33, CD3D, CD3E, CD3G, CD4, CD44, CD52, CD80, CD86, CDC73, CDK2, CDK4, CDK5RAP1, CDK6, CDKAL1, CDY1, CDY2A, CDYL, CENPE, CES1, CFTR, CHD1, CHD5, CHEK1, CHRM1, CHRM2, CHRM3, CHRM4, CHRM5, CHRNA10, CHRNA2, CHRNA3, CHRNA4, CHRNA7, CHRNB2, CHRNB4, CKB, CKM, CKMT1A, CKMT2, CLCN2, CLOCK, CNR1, CNR2, COMT, COPRS, CPA4, CPS1, CPT1A, CPT2, CRBN, CREBBP, CRTC2, CSF2RA, CSF2RB, CSF3R, CTBP1, CTCFL, CTLA4, CTR9, CUL4B, CXCR4, CXXC1, CYP11B1, CYP17A1, CYP19A1, CYP51A1, CYSLTR1, CYSLTR2, DBH, DCAF1, DCK, DDB1, DDB2, DDC, DDR2, DHFR, DHODH, DIMT1, DMAP1, DNAAF10, DNMT1, DOT1L, DPEP1, DPP4, DPY30, DR1, DRD1, DRD2, DRD3, DRD4, DRD5, DTX3L, EDF1, EDNRA, EDNRB, EED, EGF, EGFR, EHMT1, EHMT2, ELANE, ELK4, ELP3, ELP4, ENY2, EP300, EP400, EPC1, EPHA2, EPOR, ERBB2, ERBB4, ESR1, ESR2, ESRRG, EYA1, EYA2, EYA3, EZH1, EZH2, F10, F11, F2, F2R, F5, F7, F8, F9, FADS1, FADS2, FASN, FBL, FCER1A, FCER1G, FCGR1A, FCGR2A, FCGR2B, FCGR2C, FCGR3A, FCGR3B, FDPS, FFAR1, FGA, FGF1, FGF2, FGFR1, FGFR2, FGFR3, FGFR4, FKBP1A, FLT1, FLT3, FLT4, FN1, FOLH1, FRK, FSHR, FTH1, FTL, FTO, FTSJ1, FTSJ3, FXYD2, GAA, GABBR1, GABBR2, GABRA1, GABRA2, GABRA3, GABRA4, GABRA5, GABRA6, GABRB1, GABRB2, GABRB3, GABRD, GABRE, GABRG1, GABRG2, GABRG3, GABRP, GABRQ, GABRR1, GABRR2, GABRR3, GAMT, GANAB, GANC, GART, GCGR, GGCX, GGPS1, GHR, GHRHR, GLP1R, GLP2R, GLRA1, GLRA2, GLRA3, GLRB, GNRHR, GRIA1, GRIK1, GRIN1, GRIN2A, GRIN2B, GRIN2C, GRIN2D, GRIN3A, GRIN3B, GRM5, GSK3A, GSR, GSS, GTF3C4, GUCY1A2, GUCY2C, H4C1, HASPIN, HAT1, HBA1, HBB, HCAR2, HCAR3, HCFC1, HCRTR1, HCRTR2, HDAC1, HDAC10, HDAC11, HDAC2, HDAC3, HDAC4, HDAC5, HDAC6, HDAC7, HDAC8, HDAC9, HENMT1, HIPK4, HLCS, HMGA2, HMGCR, HMMR, HNRNPA2B1, HOPX, HPD, HPRT1, HRH1, HRH2, HRH3, HSD3B1, HSD3B2, HSF4, HTR1A, HTR1B, HTR1D, HTR1F, HTR2A, HTR2B, HTR2C, HTR3A, HTR4, HTR6, HTR7, HUWE1, ICAM1, IDE, IFIH1, IFNAR1, IFNAR2, IFNG, IFNGR1, IFNGR2, IGF1R, IKBKB, IL11RA, IL17A, IL1B, IL1R1, IL2RA, IL2RB, IL2RG, IL3RA, IL5, IL6, IL6R, IMPDH1, IMPDH2, ING3, ING4, ING5, INSR, IRF4, IRF7, ITGA2B, ITGA4, ITGAL, ITGAV, ITGB1, ITGB3, ITGB7, JADE1, JADE2, JADE3, JAK1, JAK2, JAK3, JARID2, JMJD6, JUN, KANSL1, KANSL2, KANSL3, KAT2A, KAT2B, KAT5, KAT6A, KAT6B, KAT7, KAT8, KCNA1, KCNA10, KCNA2, KCNA3, KCNA4, KCNA5, KCNA6, KCNA7, KCNB1, KCNB2, KCNC1, KCNC2, KCNC3, KCND1, KCND2, KCND3, KCNE1, KCNH2, KCNJ1, KCNJ11, KCNJ12, KCNJ8, KCNK2, KCNK3, KCNK9, KCNMA1, KCNN4, KCNQ1, KCNQ2, KCNQ3, KDM1A, KDM1B, KDM2A, KDM2B, KDM3A, KDM4A, KDM4B, KDM4C, KDM4D, KDM5B, KDM5C, KDM5D, KDM6A, KDM6B, KDM7A, KDM8, KDR, KEAP1, KIT, KLKB1, KMT2A, KMT2B, KMT2C, KMT2D, KMT2E, KMT5A, KMT5B, KMT5C, LCK, LDB1, LEF1, LEO1, LEPR, LHCGR, LIPF, LOXL2, LPL, M6PR, MAOA, MAOB, MAP1A, MAP2, MAP2K1, MAP2K2, MAP3K12, MAP3K7, MAP4, MAPK1, MAPK11, MAPK3, MAPT, MAVS, MBD3, MBIP, MC2R, MCRS1, MEAF6, MECP2, MED24, MEN1, MEPCE, MET, METAP2, METTL1, METTL14, METTL3, METTL4, MGAM, MME, MMP1, MMP10, MMP11, MMP12, MMP13, MMP14, MMP15, MMP16, MMP17, MMP19, MMP2, MMP20, MMP21, MMP23B, MMP24, MMP25, MMP26, MMP27, MMP28, MMP3, MMP7, MMP8, MMP9, MMUT, MORF4L1, MORF4L2, MPL, MR1, MRGBP, MRM1, MRM3, MS4A1, MS4A2, MSL1, MSL2, MSL3, MT3, MTA2, MTNR1A, MTNR1B, MTOR, MTR, MTTP, MYOD1, MYSM1, NAA50, NAA60, NACC2, NCOA1, NCOA2, NCOA3, NEK11, NFKB1, NISCH, NNMT, NOP2, NOS2, NOS3, NOXO1, NPC1L1, NPR1, NPR2, NR1I2, NR3C1, NR3C2, NSD1, NSD2, NSD3, NSUN2, NSUN3, NSUN4, NSUN5, NSUN6, NTRK1, NTSR2, ODC1, OGA, OGT, ONECUT2, OPRD1, OPRK1, OPRM1, OXTR, P2RX4, P2RY12, P2RY2, PADI2, PADI4, PAF1, PAH, PARP1, PARP2, PARP3, PAXIP1, PBX1, PCGF1, PCGF2, PCSK9, PDCD1, PDCD1LG2, PDE10A, PDE3A, PDE4A, PDE4B, PDE4C, PDE4D, PDE5A, PDE7A, PDE7B, PDE8A, PDE8B, PDGFRA, PDGFRB, PDXK, PER1, PER2, PGF, PGR, PHB1, PHC1, PHF2, PHF20, PHF8, PKN1, PLA2G1B, PLA2G2A, PLA2G4A, PLA2G6, PLAT, PLAU, PLAUR, PLCL1, PLG, PLIN3, PLK1, PNLIP, PNP, POLA1, POLB, POLE, POLE2, POLE3, POLE4, POLR1C, POLR2D, PPARA, PPARD, PPARG, PPM1F, PPP3R2, PPP5C, PRDM13, PRDM14, PRDM2, PRDM4, PRDM5, PRDM6, PRDM7, PRDM8, PRDM9, PRDX5, PRKAA1, PRKAA2, PRKAB1, PRKCA, PRKCB, PRLR, PRMT1, PRMT2, PRMT3, PRMT5, PRMT6, PRMT7, PRMT8, PROC, PROS1, PSMB1, PSMB10, PSMB2, PSMB5, PSMB8, PSMB9, PSMD1, PSMD2, PTGER1, PTGER2, PTGER3, PTGER4, PTGFR, PTGIR, PTGIS, PTGS1, PTGS2, PTH2R, QPRT, RAF1, RAG1, RAMP1, RAMP2, RAMP3, RARA, RARB, RARG, RBBP5, RBM14, RC3H1, RC3H2, RCOR1, REN, REST, RET, RFK, RING1, RIOX1, RNF168, RNF2, RNF20, RNF40, RNF8, RNMT, RPL19, RPL3, RPL4, RPL5, RPL6, RPL8, RPS6KA4, RPS6KA5, RPS8, RRM1, RRM2, RRM2B, RSAD1, RTF1, RUVBL1, RUVBL2, RXRA, RXRB, RXRG, RYBP, RYR1, S1PR5, SALL1, SAP130, SATB1, SCN10A, SCN11A, SCN1A, SCN1B, SCN2A, SCN2B, SCN3A, SCN3B, SCN4A, SCN4B, SCN5A, SCN9A, SCNN1A, SCNN1B, SCNN1D, SCNN1G, SCTR, SDHD, SERPINB2, SERPINC1, SERPIND1, SERPINE1, SETD1A, SETD1B, SETD2, SETD3, SETD6, SETD7, SETDB1, SETDB2, SETMAR, SFPQ, SGF29, SHMT1, SI, SIGMAR1, SIN3A, SIN3B, SIRT1, SIRT2, SIRT3, SIRT5, SIRT6, SIRT7, SKIC8, SKP1, SLAMF7, SLC12A1, SLC12A2, SLC12A3, SLC12A4, SLC12A5, SLC18A1, SLC18A2, SLC22A11, SLC22A6, SLC22A8, SLC25A4, SLC25A5, SLC25A6, SLC52A2, SLC5A2, SLC6A1, SLC6A2, SLC6A3, SLC6A4, SLC6A8, SLC7A11, SLC8A1, SLCO2B1, SMARCAD1, SMO, SMOX, SMS, SMYD1, SMYD2, SMYD3, SNAP25, SOAT1, SPI1, SPOUT1, SQLE, SRC, SRCAP, SRD5A1, SRD5A2, SSTR1, SSTR2, SSTR5, STAT3, SUDS3, SUPT3H, SUPT7L, SUV39H1, SUV39H2, SUZ12, SV2A, SYT2, TAAR1, TACR1, TADA1, TADA2A, TADA2B, TADA3, TAF1, TAF10, TAF12, TAF1L, TAF5, TAF5L, TAF6L, TAF9, TARBP1, TBL1X, TBL1XR1, TBL1Y, TBXA2R, TBXAS1, TCF3, TEK, TET2, TET3, TFB1M, TFB2M, TFPI, TGS1, TH, THRA, THRB, THUMPD2, THUMPD3, TLR2, TLR7, TLR9, TNF, TNFRSF8, TNFSF11, TNFSF13B, TNNC1, TOP1, TOP1MT, TOP2A, TOP2B, TPH1, TPK1, TPMT, TPO, TRDMT1, TRIM16, TRIM37, TRMT1, TRMT10A, TRMT10B, TRMT10C, TRMT11, TRMT112, TRMT1L, TRMT2A, TRMT2B, TRMT44, TRMT5, TRMT61A, TRMT61B, TRMT9B, TRPA1, TRPM8, TRPV1, TRPV3, TRRAP, TSHR, TSPO, TUBA1A, TUBA4A, TUBB, TUBB1, TUBB3, TUBB4B, TUBD1, TUBE1, TUBG1, TXNRD1, TYMS, TYR, TYW2, TYW3, U2AF1, UBE2A, UBE2B, UBE2E1, UBE2N, UBE2U, UBR2, UGCG, UHRF1, UIMC1, USP15, USP16, USP21, USP22, USP28, USP3, USP38, USP49, USP50, USP51, USP7, UTY, VAMP1, VAMP2, VDR, VEGFA, VEGFB, VKORC1, VKORC1L1, VRK1, VSIR, VTCN1, VWF, WAC, WDR5, WDR74, WDR75, WDR82, WTAP, XDH, YEATS2, YEATS4, YES1, YTHDC1, YTHDC2, YTHDF1, YTHDF2, YTHDF3, ZNF335

Column: 41588_2024_1874_MOESM3_ESM.xlsx-Table_S2_Dropout-enriched-genes-In_vitro_Dropout_genes
Genes (47): ACTL6A, ATP6V1B2, AURKA, AURKB, CHEK1, DCAF1, ELP3, GGPS1, HCFC1, HUWE1, ITGAV, METAP2, MTOR, PHB1, PLK1, POLE, POLE2, POLR1C, POLR2D, PRMT1, PRMT5, PSMB1, PSMB5, PSMD2, RPL19, RPL3, RPL4, RPL5, RPL6, RPL8, RPS8, RRM1, RRM2, RUVBL1, RUVBL2, TOP1, TOP2A, TRMT61A, TRRAP, TUBD1, TUBG1, U2AF1, UHRF1, WDR5, WDR74, WDR75, WDR82

Column: 41588_2024_1874_MOESM3_ESM.xlsx-Table_S2_Dropout-enriched-genes-In_vivo_Dropout_genes
Genes (72): ACE, ACTL6A, ADORA1, ALPG, ASH2L, ATP6V1B2, AURKA, BEND3, BIRC5, CARM1, CCKBR, CDK4, CHD1, CHRM5, CHRNA10, DCAF1, DDB1, DMAP1, DPY30, ENY2, FTH1, FTSJ1, GGCX, GGPS1, HDAC4, IL2RA, ITGAL, KCNC3, KDM2A, KDM6B, KMT2D, MGAM, MMP14, MRM1, MTR, MYSM1, NOP2, OGT, PAXIP1, PLK1, POLA1, POLE, POLE2, POLR1C, PRMT1, PRMT5, PSMB1, PSMB8, PSMD2, RC3H1, RC3H2, RPL3, RRM1, RRM2, RUVBL1, SAP130, SERPINC1, SETD1A, SIRT3, TAF1, TOP1MT, TUBB3, TUBB4B, TUBD1, TUBG1, U2AF1, USP22, USP7, WDR5, WDR75, YTHDC1, ZNF335

Column: 41588_2024_1874_MOESM3_ESM.xlsx-Table_S2_Dropout-enriched-genes-Common_Dropout_genes
Genes (22): ACTL6A, ATP6V1B2, AURKA, DCAF1, GGPS1, PLK1, POLE, POLE2, POLR1C, PRMT1, PRMT5, PSMB1, PSMD2, RPL3, RRM1, RRM2, RUVBL1, TUBD1, TUBG1, U2AF1, WDR5, WDR75

Column: 41588_2024_1874_MOESM3_ESM.xlsx-Table_S2_Dropout-enriched-genes-In_vivo_Enriched_genes
Genes (40): ARID4B, CA14, CCR5, CD247, CDY1, CUL4B, EED, EHMT1, FCGR2A, FCGR3A, GABRA2, GABRR2, GLRA3, GSK3A, IL6, JUN, KLKB1, KMT2E, LEO1, LHCGR, MEN1, METTL14, MMP11, MMP20, MSL2, ONECUT2, OPRK1, PHC1, PRDM13, RYBP, SCN2B, SLC7A11, TBL1X, TFPI, UBE2A, UBE2B, UBE2U, USP28, VEGFA, YES1

Column: 41588_2024_1874_MOESM3_ESM.xlsx-Table_S2_Dropout-enriched-genes-In_vivo_vs_in_vitro_dropout_genes
Genes (12): ADORA1, ALPG, CDK4, FTSJ1, GGCX, KCNC3, MRM1, MTR, RC3H1, RC3H2, SAP130, YTHDC1

Column: 41588_2024_1874_MOESM3_ESM.xlsx-Table_S2_Dropout-enriched-genes-In_vivo_vs_in_vitro_enriched_genes
Genes (14): ARID4B, EED, EHMT1, GABRA2, JUN, KLKB1, LEO1, MEN1, MSL2, RYBP, SLC7A11, TBL1X, UBE2A, UBE2U

Column: 41588_2024_1874_MOESM3_ESM.xlsx-Table_S7_List_of_primers_sgRNAq-Unnamed_2
Genes (7): CXCL1, CXCL8, ID1, IL1B, IL33, KMT2A, TBP

Column: 41588_2024_1874_MOESM4_ESM.xlsx-Fig_1G-Unnamed_0; 41588_2024_1874_MOESM5_ESM.xlsx-Fig_2H-Unnamed_0
Genes (6): CCL2, CXCL1, CXCL8, IL1B, IL33, TBP

Column: 41588_2024_1874_MOESM5_ESM.xlsx-Fig_2B-Unnamed_0; 41588_2024_1874_MOESM5_ESM.xlsx-Fig_2C-Unnamed_0
Genes (6): CXCL1, CXCL8, IL1B, IL33, KMT2A, TBP

Column: 41588_2024_1874_MOESM6_ESM.xlsx-Fig_3A-Unnamed_0; 41588_2024_1874_MOESM10_ESM.xlsx-Ext_Fig_2G-Unnamed_0; 41588_2024_1874_MOESM11_ESM.xlsx-Ext_Fig_4F-Unnamed_0; 41588_2024_1874_MOESM11_ESM.xlsx-Ext_Fig_4H-Unnamed_0; 41588_2024_1874_MOESM17_ESM.xlsx-Ext_Fig_10C-Unnamed_0; and 3 more
Genes (5): CXCL1, CXCL8, IL1B, IL33, TBP

Column: 41588_2024_1874_MOESM11_ESM.xlsx-Ext_Fig_4G-Unnamed_0
Genes (6): CXCL1, CXCL8, IL1B, IL33, KMT2C, TBP

Column: 41588_2024_1874_MOESM11_ESM.xlsx-Ext_Fig_4I-Unnamed_0
Genes (6): CXCL1, CXCL8, DOT1L, IL1B, IL33, TBP
